Gene lists read by software from the paper's tables and supplementary files (Rummagene). Names were converted to human gene symbols, whatever the organism studied; row order is not kept.

Genes (2083): MICALL2, TCIM, OMD, TRIM63, FRRS1, CCR3, NPFFR1, KLK5, ARSI, LBR, OR1L8, ALDH1A2, CLDN16, PROS1, FBXW12, MCTP2, SRL, CBLN1, KIZ, PHLDA3, LY6G6C, DIRAS2, CATSPER1, WNT3, LMNTD1, ADAM21, USP49, TSC22D1, IQGAP2, OGN, NHSL2, LDLRAD3, TCEAL7, C12orf56, BID, PLA2G5, PLCB4, XDH, RAB27A, DLG4, LMO3, TMSB4X, SLC6A6, CHI3L1, USP43, ARHGEF33, PAX1, PCDH12, PCDHAC2, SH3BGR, SLC30A3, AMBP, KCNN2, SORBS2, ADGRV1, BHLHE40, GCKR, PRIMA1, APLP2, STX19, MBNL2, HYAL2, GLI1, CHRM3, OLFM3, LMX1B, TAX1BP3, MRO, GRHL3, PLPPR3, PCGF5, SCN3A, TMEM229A, BMERB1, SNORC, YAF2, CLU, AIF1L, SLITRK2, RGS3, PCK1, ULBP2, RSPO3, DSEL, OXGR1, SCN3B, PABPC1L, EPHA2, NFASC, DMRTB1, CORO2A, CPAP, ABCA4, CFI, FAM234B, ATP11A, PI3, MS4A12, DBX2, SH2D5, SLC12A5, GREB1, NT5DC2, SCARA3, ERO1B, PRRX1, ITGA3, CCDC42, TNFRSF11B, WDR17, INHBB, PIWIL1, PIWIL2, CYP1B1, TFPI, TOR4A, ACOT12, TEAD2, ELOVL6, HSD11B2, CDKN2B, SPATA25, B3GNT3, HTR1E, DHRS3, PTGER1, THRSP, AP1S3, GPC3, UGT8, GRIK4, SH3BGRL3, PTCHD3, ILDR2, CTSH, MRPL14, TIMP4, HES6, GRIP2, PPY, GDF9, ZMAT4, PTMS, KIF1A, CDH6, TBXA2R, GPR161, MAFB, BMPER, PCSK5, ANXA1, NPTX2, CYP26A1, ZNF883, TCEAL6, CAMK2N2, KIF19, SPIRE2, TGM2, GLT1D1, SPAG4, NPAS1, DPYSL3, CNTN3, MANEAL, SHISA6, SRARP, RAG1, ID4, KISS1R, CBARP, EML1, CROCC2, DLX4, PXDC1, TMC5, DACT2, DNAI2, MICAL2, PCDH17, PLPP2, WNT7B, ETV5, SPSB4, MPHOSPH9, C20orf204, GPR137C, MRC2, NMU, GOLGA8O, RADX, ASGR1, COL23A1, PAPSS2, LGALS7B, PRKN, MDFI, POPDC1, HPN, TCTN2, CELF4, TYRO3, MMEL1, DCDC1, MEX3A, CACNB1, SLC34A3, PNPLA1, PLA2G2E, P3H3, CDRT4, TTLL9, PWWP3B, DNAJB4, MYH10, ZGLP1, CBS, SPRN, DNAJB5, SLC2A12, PID1, SPMIP6, RAMP1, MYBPH, PRRT4, ADAM22, HTR3C, PCDHB9, SLC9A5, DNAAF8, DGCR6, IL1RAP, C5AR2, RIMS3, CCDC9B, CCDC85A, SLC39A14, PRR15, PPP4R4, ST6GALNAC6, C16orf86, S100A4, RNF183, TMC7, ARHGAP27, DCN, CFAP221, KIT, MLNR, PLK3, IL20RA, DKK2, TMC6, PAFAH1B3, ARHGAP23, TXNDC5, ZNF536, ZFYVE19, TTC34, FHL1, RAB6C, ABHD12B, CELF5, TENT5B, MARCHF10, PKDCC, PI16, AGPAT4, PPARGC1A, SLC7A6, TNMD, AMIGO2, IRAK1, UPK2, LY6E, ARC, COL6A6, MST1R, ABCC4, ZSWIM5, ANGPTL5, SCARA5, NDRG1, SLC7A4, ABCA10, RASAL2, FOXN1, LAMA1, MT-ND5, EPM2A, ZFPM2, SLC25A33, ASPA, SLC27A6, RGL3, PRR7, TMEM170B, CLMN, RGS9BP, PRR36, CYP46A1, BCHE, TSNAXIP1, BIRC7, PLCD3, CA7, EYA1, AQP6, APOA1, DPP4, CDC42EP1, NLGN1, FXYD6, UNC45B, SYNDIG1L, ZSCAN4, CIMIP5, DDB2, UTS2R, PLEKHN1, PRKCA, CCDC33, TMEM100, KLHL3, ACSL6, SLC4A4, TGFBR3L, NWD2, LRRC52, BTNL8, PLAU, SPSB1, ARHGAP6, KATNAL2, ALDH1B1, SPON2, CTNND2, GPR37L1, FHL2, CIMIP2C, RASGRF1, ADRA1B, TCEAL2, STPG3, SFTPB, KRTAP5-10, IL12A, TC2N, GNB4, LZTS1, CYP21A2, ABLIM3, OR4D10, GNA14, C6, MYBPHL, FXYD5, INF2, PRSS1, C10orf67, MYL4, PLAUR, FJX1, COMP, COL15A1, SUSD4, WDR49, PRELID3A, MDK, POMC, CBX2, TNNT3, GPRASP1, ZMAT3, ICAM5, C10orf95, NID1, B3GNT7, TRPM6, MAB21L3, STAC, PPM1L, TAF4B, SCML2, ETNK2, ELFN1, TBC1D4, ACR, TTC29, ITGA6, TIFA, CD109, S100A16, KRT19, COLGALT2, MAP2, TENT5C, IQCH, DLGAP4, TMEM220, MUC20, TGM1, ABCC12, C20orf203, LIFR, VSIG10L, CTXN1, IRS1, CDH11, PRR15L, CDC42EP5, TMEM79, ITGAD, FIBCD1, MT1M, COPZ2, SSC5D, LIPC, MAPK13, SNTA1, HPGDS, ELFN2, ASPNAT, KIAA2013, CAMK1, GPR162, ZNF98, CAPN3, AKR1C2, TPO, DUSP5, PLAAT5, APOBEC2, GRIA1, NLGN3, NMB, IFFO2, SNCG, MAN1A1, CDKN2C, CLSTN2, DNASE1L2, PDZD2, VASN, ETNPPL, GPR78, SERGEF, CFAP46, TGFA, TFCP2L1, CHRFAM7A, BCL2L2-PABPN1, CACNA1H, NRP2, S1PR3, ARRDC1, ALS2CL, SDC3, SLC16A7, SAXO3, GOLGA7B, VIPR2, MYOT, C1orf116, USP44, TDRD12, INSM1, ANKRD30BL, SIGLEC15, TMEM44, DEPTOR, PSD2, CXCL12, SLC39A10, ENTPD2, TNFRSF19, MYOM3, SPATA4, SCN4B, ALOX15B, CRTAC1, FBXO17, SLPI, ERP27, ABHD17C, HEY1, TNIK, IER5L, EML5, HS6ST2, RAG2, BHLHE41, COL8A1, HUNK, CD276, ROPN1L, TDRD5, TMEM71, C1orf87, PIMREG, FAXDC2, SYNPO, RELL1, DPP6, RDH5, KLHL32, GADD45G, DCHS2, KLK3, PLEKHH1, CTSF, RGS17, NKPD1, GATM, BMX, PCDHB12, NUAK2, CCDC87, FHOD1, IGDCC4, NRXN1, TENM2, XPR1, MAP1LC3C, DMD, CSF2, PTPRG, STK32A, QSOX1, ALPL, KCND2, CAB39L, OPRK1, ABCC11, MIOX, TAFA5, PHYHIP, KCTD1, GFAP, PHEX, PDZK1IP1, PDE10A, FSTL3, USP51, GJA4, GSTM3, PCDHB7, KCNIP4, COL8A2, TSPO2, CCL7, KRTDAP, ANKS1B, FBLN1, ANO4, SPAG5, SERPINA1, AKR7A3, MMRN1, SOX11, S100A1, FAM167B, RASD2, CLDN10, KCNA3, CRABP2, CDC42BPG, HPCAL4, PCDH8, PRR29, DGKI, ENTPD8, C1S, SPATA17, FAM20A, SAMD5, FBXO27, LRRIQ1, REN, PLCH1, GJA5, MAMLD1, SCN4A, PDZRN4, ADGRE5, FAM13C, LRCOL1, GOLGA8K, CCDC81, SMCO3, CPXM2, IFT70A, DAW1, FBXO24, NPY5R, CLEC4M, TENM1, METTL24, NINJ1, GRIK1, ZFP36L1, HAPLN1, DIO2, AGR2, RGS16, RASL11A, EMB, CBLN2, PTCHD4, FRMPD2, USP2, COL11A1, PALM, PRR9, WASF1, MLLT3, SFTPA1, KCP, VWA1, STAB2, ANK2, SLC34A2, CXCL17, GREM1, TOP6BL, LYPD3, FLRT1, SLC4A5, CDA, GPM6A, ADAMTS18, SLC25A25, CCDC110, FAM3B, PANK1, ZNF805, TPD52L1, SLC6A4, FRMPD4, CD1A, ARHGDIG, SEMA6D, UPK3A, DDX43, CHRDL1, SMIM10L2B, MVP, CCDC141, GPX1, LANCL3, CFAP61, RTN4R, ARHGEF2, IGFBP6, GGTLC3, LGALS1, CD151, DRC9, COL10A1, ARHGAP36, FAHD2A, CDH13, TMEM171, CHRNB4, HRH1, DNAH8, CTTNBP2, NAALAD2, BCL11B, KCNK2, ARX, WASF3, SELENOP, NICOL1, MCC, GAS2, LRP1B, CUX2, SYCE3, FER1L6, TRIM61, FGFBP2, CKLF, IL6R, TP63, C8orf88, PALM2AKAP2, SGCD, NXNL2, PCDHGA9, TULP1, PRDM16, PBX4, C1QL4, ADAMTS9, CHRNA7, SEMA3F, ANKRD35, PROM1, DRD4, RGS7BP, SFMBT1, TGFB1I1, BBOX1, PRSS53, LCN10, CYP17A1, TAT, NFE2L3, PCDHGB2, SLC28A2, PCDHA4, SRCIN1, HEY2, CXCL14, NMNAT2, CACNA1D, ABCC6, SLC1A1, RHOU, MLLT1, ATP10B, ANKRD37, PTP4A3, LAMA2, EMP3, OLAH, DNAH6, PKNOX1, GPR155, CDON, ABCD2, KRT15, GALNT12, PCSK1N, ANO5, TRIM47, MEDAG, AGR3, MACROD2, SH3GL1, IGFBP2, EFHD2, RRAS, ANKK1, FLRT3, LAMB3, KLRC1, ZNF804B, BCL2L1, RANBP3L, MUC1, BMP1, GABRB2, MFGE8, TOB1, PRR19, OGDHL, DMBX1, DENND6A, PKNOX2, NRCAM, DOK7, NKAIN4, DCAF17, RET, ETHE1, KRT24, S100A6, CCDC80, LSR, GAS1, GFPT2, SLIT1, MASP1, FBXO2, C8orf48, SVEP1, ADM2, NWD1, FMO2, SLC5A2, DLG2, GCK, AEN, MSMP, CTSC, CDHR3, TGFBR3, RORB, PALM3, C2CD4A, CDKN2A, CYB5D1, TBX22, TRAK2, GRIN3B, WSCD2, PDYN, CCM2, CHODL, EDIL3, ADAMTS17, PNMT, IGFBPL1, CARTPT, TRIM7, FTCDNL1, TIAM1, EMID1, PLEC, APOE, B3GNT8, ARHGAP20, MAGEL2, LPL, SV2A, SCRG1, ARAP2, CYP7B1, EPPK1, NRG4, RNF17, GFUS, CACNA1B, ADAM33, CATSPER2, NOD1, SPDYE18, TNFSF4, CFAP210, CACNB4, SLC39A12, WNT9B, SLC7A1, MCTS2, SLC26A8, LAMP5, DZIP1L, PLPPR1, MINDY1, XKRX, CCDC154, TMPRSS3, TMEM92, GLOD5, PPP1R14B, SASH1, MYH6, CASZ1, MESP1, LRRC75A, SNX22, EPHA6, FOXQ1, RSPO4, CLCNKB, ENO4, UNC13C, PCDHB8, MTSS1, LIMK1, TACSTD2, PDLIM7, DPY19L1, CACNG4, KLK10, C1QTNF1, GOLGA8B, DIO1, PCDHB2, ID3, IGSF3, CARNS1, ZNF474, RGS11, SFRP1, CNIH3, MXRA8, SLC9A2, PAPOLB, ZDHHC14, EGF, OOEP, CD44, CMTM1, FGF10, PDLIM4, ZCWPW2, PTCH1, TTYH2, ACTN1, ST3GAL6, PIEZO2, LCN2, IL33, S100A10, AVPR1A, PEG3, PDE11A, TLL1, MESP2, MYEF2, AKR1E2, DOK5, TDRD10, ERFE, SPRY4, ANKRD65, FABP4, DPT, SDC1, SHC3, CYP26B1, RAP1GAP, UNC5B, TTLL7, RASSF9, SLC22A31, UPP1, CD58, PDE4C, SLC35F2, KCNJ2, MELTF, HCN4, ZFP92, CRLF1, CLCNKA, FCGBP, BCO1, MEOX2, PLEKHA4, ROR1, HMGCLL1, NEXN, SMIM22, EBF4, REEP2, PTHLH, IGF2BP2, CDH4, HTR2A, BPIFB1, MTMR7, PHLDA2, NCAM1, KCNQ3, SLITRK4, ECM2, HKDC1, ADIG, KHDRBS2, EML6, CCNA1, MTUS2, UNC80, RASL11B, CCBE1, ICAM1, POU2F3, STXBP5L, PKD1L2, GPR83, SCGB2A1, KLHL10, TUB, IGFBP3, ENOX1, LYVE1, PCYT1B, TRHR, CYP2S1, KLK11, EPHB1, SULT1C4, GRAMD2A, C1QL1, NUPR1, REM2, DEUP1, IL24, CLGN, KCNK5, C1orf115, ELAPOR1, CSPG5, C15orf62, CREB5, SEC14L4, CACNA2D2, MYOC, CRACR2B, SLCO4A1, ASB12, GOLGA8R, GRM4, NLRP12, ACTRT3, CHST7, XPNPEP2, CFAP276, LRRC8E, SYT2, PRB3, GRIN1, PSD3, P4HA2, FMR1NB, LGR5, BBC3, EYA4, HES1, EDARADD, NCMAP, SLC24A3, DAPL1, CMTM3, RELN, IGSF5, PRICKLE1, TRPC6, PELI2, TUSC3, EFHB, SLC22A4, CYSLTR2, S100A7, DOK4, TTN, PCSK2, TMEM132C, DBNDD1, ENPP1, KIF6, TRIM50, RNF157, PRTG, SLC4A1, C1QTNF12, QPCT, PRDM1, CDADC1, SPTBN2, CDH22, EPHX3, ART4, CAPNS2, PC, CCL13, EFNA4, FOS, HIP1, GAS7, SYBU, PLK2, SKOR2, LPAR1, SPATA31H1, ENTREP2, CHI3L2, CCDC146, CFAP45, VAV3, FMO1, TMPRSS4, ARSJ, ALDH3B1, PRSS57, PI15, SYP, GGCT, MYO16, JPH2, PRR18, ATP8B2, ADGRA1, AGTR1, LOC102724197, SBSPON, CFAP299, TCEAL5, GJA3, PDE4B, GBX2, PCNX2, ATP7B, PTGFR, MT1H, IER5, COL9A3, LGALS3, LAYN, FAM89B, ISM1, RNF24, ITGB4, SYTL5, LSAMP, ME3, TMEM59L, SNAI1, PRTN3, PXYLP1, OR7A5, FAM181B, ACSM2A, LAMB4, SACK1A, CNTN5, NR1D1, TFF3, SOX4, HOGA1, TBC1D32, INAVA, SLC6A16, ARSL, KLRG1, WFS1, BEAN1, ST8SIA5, ABI3BP, AADAC, FGF7, KDELR3, DDIT4L, ACMSD, F10, MLPH, SYT1, MYC, LCN6, GPER1, SRD5A2, GDF10, WDR38, KCNA2, TLE4, MDH1B, HGD, SEPTIN3, IP6K3, PSG1, AOC1, ITGB5, TGFB1, SLC19A2, ZNF658, DCUN1D3, IHO1, CDH24, ESPN, MFAP4, PAX9, OXCT1, CHST6, FAM3D, SYDE2, GPR37, NRGN, BCL2L10, APOC1, DYNC1I1, RFX8, COL27A1, GOLT1A, CDH15, CA4, DCST2, TESC, TSPAN8, GFRA1, SULT2B1, PROK1, SMIM1, MFSD2A, TUBA4A, UACA, CXXC4, ATP8A2, NIM1K, BAIAP3, GPM6B, CTH, CLRN3, KCNS3, ANKDD1B, TNC, ARHGEF38, PDGFRA, BLACAT1, UBTD1, OCA2, ITPR1, ABTB2, PPIL6, TTC9, OTOS, LGALS12, SLC29A4, ELOVL5, CD55, SYT8, IFTAP, MPPED2, DACT1, LRFN5, KIFC2, HLX, GPR132, ASPHD1, SMIM10, SLC5A5, NELL2, B3GALT2, FNIP2, LRIT3, S100A9, SEZ6L2, GALNT9, GALE, TDRD9, STX1B, DUSP4, RIMKLA, PGCKA1, ABCG4, HSD17B14, HS6ST3, HEPH, TRIM9, UTS2B, TMEM98, HFM1, SHF, RNF150, BBLN, ADH1B, SRPX, GLI3, TPPP, VLDLR, RIPPLY3, IGSF9B, KCNJ13, SAMD1, ADGRA3, HP, SELENOV, SUSD2, TMC3, NGEF, PRRT2, DIXDC1, HPSE2, SYT9, MET, LMTK3, SERTM1, CADM2, HMCN2, RERGL, PLPP4, NOX1, ADH1C, TMEM174, KL, LEFTY2, ACACB, CNTNAP3, ACTBL2, NPTXR, BRSK2, NPDC1, MPZL2, CDH16, LMOD1, EVA1A, DNAAF1, HSPA12A, RNASE10, TRPC4, SPDYA, LURAP1L, FMOD, WNT5B, FAM133A, PRSS12, KRT80, APLNR, PRSS2, PRAF2, GSN, FEZ1, G0S2, CADM3, GPR61, CMA1, TSPAN18, ACADM, TRIM36, SPINK6, SIRPA, TENM3, WDR72, LRIG1, ST6GALNAC5, TMEM63B, SNX25, PIP5KL1, PGR, SHLD2, CPED1, GDF15, LPAR5, SYT12, ERICH5, RBM24, IL17RD, ANKDD1A, C9orf152, RIMS4, DUSP1, MAGI2, KLK13, ADM, DHDH, FAM167A, ASXL3, CNTNAP2, F2R, TSPAN2, MMP14, MAGEE2, FOXP2, AQP8, SYNE1, LRP8, HAS2, ULBP1, EPHA3, OLFML1, RTL4, SDK1, HES2, SH3TC2, C16orf46, STK32B, CBY2, VWA7, LEKR1, TMEM132A, TSLP, SGK3, TMEM130, ABLIM1, EPHB3, APLN, KRT85, NT5C1A, ADAM23, ACBD7, IDO2, ENTPD1, IGFL4, ABTB3, DUSP6, PEAR1, CYTL1, HBB, P2RY4, LOXL1, STXBP6, SYTL1, VWA5B2, GRIK3, CFAP96, ELOVL7, CX3CL1, FBXW10, SVOPL, SPATA9, LRRC4C, LRP2BP, TMEM47, FAXC, SH2D6, SDC4, PERM1, CAPN12, CITED2, PRSS3, FOXRED2, IGSF1, TMPRSS6, ATP2C2, NAV3, CA2, TEAD4, EFEMP1, TNN, MXRA5, TMEM139, SLC9D1, GRIP1, FREM2, CDKL1, IPCEF1, LGI2, KCNV1, TFF2, TNS1, GNAO1, SFTPC, NALF1, NFATC1, UNC5A, ALDH1A1, AK1, TGFBR1, SLC27A2, OPHN1, RBM20, TPH1, VSTM1, ECM1, LRATD2, MLIP, STRADB, FAM163A, STRA6, ETV4, ALOX12B, HIGD1B, FRAS1, TMEM232, CITED1, STC2, RAET1G, GGN, TMSB10, RASSF6, SFRP5, BANF2, CNTNAP1, TMEM184A, HBA1, FOLH1, GALNTL6, C16orf96, PTPRD, NEK10, CDH8, ALK, GCNA, SH3RF1, PLXND1, MAPK8IP2, SLC6A15, UNC5CL, C11orf86, GHR, CFAP90, CHST2, LDLRAD1, FERMT1, RXFP1, SLC26A7, PRPH, EFNB1, SH2D4B, SLC67A1, CST5, DPY19L2, EHD2, SH3GL2, QRFPR, WIPF3, HAP1, FGFR2, TNR, DHRS2, FAM110A, SDK2, MUC21, MT1G, S100A5, RAB34, TRIM54, C17orf107, IL36RN, SLC5A7, PLEKHG1, GTF2H4, C7, C6orf52, FAR2, EDA2R, GOLGA8Q, GPR4, TRIM71, RGS8, GPR63, PARP4, RPS6KA5, TBX5, FIBIN, MEI4, TRPM3, LAMC3, ATP10A, FIGNL2, CYP26C1, NOX4, CSGALNACT1, CCDC188, SMPD3, SPMIP8, RHOV, TNFRSF10C, PAIP2B, FAM171A2, C1QTNF7, SEC14L6, DCAF5, DIO3, SHROOM4, COL25A1, HDAC4, TRAM2, HMGA2, CAMK2N1, NANOS3, CHRNA4, RINL, KLHDC8A, ABCC9, PPP1R13L, SLC25A48, AKR1C1, RUNX2, NEB, RFX4, KLK2, UBE2E2, KCTD16, SPX, ACSM1, AKAP3, LRRIQ3, LTBP1, HOATZ, MOCOS, TIMP1, PLXNA4, MFAP2, CDSN, SYT16, IL1R2, RSPH9, LEMD1, FUT3, HMGCS2, CRABP1, RTEL1, FOXD3, CST6, BEX1, PXDN, GRIA3, FRMD5, SFN, SH2D4A, RARB, SRRM3, NOVA1, LRIT2, ABCC2, TMEM255A, SPOCK1, ZPBP, SCEL, TLCD1, B4GALNT3, GDF5, CASQ2, CDKL3, IRS4, FAM124A, PTPRQ, KCNA1, ALDH1L2, CFAP47, ST18, PPP1R42, KASH5, KCNJ5, TCERG1L, KCNMB2, KCTD8, AHR, MAP3K6, PPARG, PDLIM1, MYO3B, PPP1R16B, RRAGD, RPS6KA6, PCDHB16, BCO2, DYRK3, KLK4, DLL4, TRMT9B, FUT2, CLUL1, NMNAT3, GSDMB, TMEM253, EMILIN2, MCMDC2, CMYA5, TMEM163, GPD1, EFR3B, PDE9A, TBC1D2, L3MBTL4, S100B, EPS8, SFXN3, TMEM117, FGF4, FAM43A, ZNF750, CEMP1, HRK, RGS9, LDHAL6A, SPRED3, NTM, PLEKHG4B, LRRIQ4, ABR, SERPIND1, FANCD2OS, ZNF560, CNFN, CSDC2, KCND3, SALL4, SYNDIG1, ASTN1, LAD1, ACKR3, SOX21, BRINP2, TLE1, MTMR11, PRDM8, MOB3B, LTK, GPT, SLITRK5, TMSB15A, PRR32, GIPC3, GP5, PAQR3, PNMA8B, GPAT3, SLC26A4, AQP5, GRM8, MYO1G, RXFP4, LCN12, FBXO30, FRMPD1, FAT2, CYSRT1, NGFR, SLC44A4, GLS2, EGR1, HAND2, SNED1, CFAP54, ARHGAP19, FYN, BNIPL, HSPB8, EFCAB13, MLLT11, B3GAT1, FAM131C, PYGM, PAK3, ADGRB3, ART5, SMAD9, B3GALT5, AK5, PLA2G3, DOK6, LRP4, DYNLRB2, FAM81B, MAMDC2, RIN1, PRKCE, TMEM132E, GLT8D2, RADIL, CLMP, HSPB6, DGAT2L6, NPC2, FREM3, CDC42EP3, TUBA8, MT1F, SHISAL1, MAD2L2, LRATD1, NPTX1, CCND1, OSBPL6, DUSP23, STEAP2, CPXM1, EFNA3, GLDC, ACSS1, RIPPLY1, GALNT7, SPATA18, ESRRG, FN1, S100A11, PRSS23, SPINT1, GAS2L2, IMPA2, PDLIM3, C14orf180, BRINP3, PLA2R1, H2AC25, MTERF4, SERINC2, CYP2D6, MAST1, ADAMTSL4, CPEB4, CDKN1A, GABRD, SLC22A3, ADORA1, E2F1, GPRC5B, FHDC1, SAXO1, PEX5L, SNAP91, CRACR2A, BMP8A, KIAA1755, SGPP2, TRIM45, SCTR, RYR2, ABCC3, CD300LG, PAPPA2, MLXIPL, MTARC2, PRKCQ, CASKIN1, STX11, OPCML, ROM1, KIRREL3, ELMO1, MMP16, TAC1, MGAT3, HHIP, VWA5B1, AHNAK2, DUSP8, BCAR3, PTPRE, DPYSL4, PPP1R3B, APBA1, FAM216B, HOXB6, KRT14, DRICH1, BAX, FAM180A, DDX25, UCN, CYP2E1, RAET1E, ZBTB8B, CRYAB, IQSEC3, KLK1, DYSF, TIPARP, FAM20C, SREBF1, GOLGA8A, SLC25A15, PPFIA4, SLC17A7, FOXH1, HSDL1, TSPAN5, PRDM11, SHH, NAIP, RUNX1T1, TSPAN19, SEC14L3, CLIP3, MYRIP, ACOT11, IL1RAPL1, CD8B2, GJD4, SOX5, BASP1, HS3ST1, KRT27, C9orf43, NEK5, RPRM, PODN, CTNNA2, MMP11, FBXO15, ADGRF1, JAG2, SPRR2D, CIMIP6, CCL17, ODAM, TMEM108, DMBT1, TXNDC16, C14orf132, F5, PDZD7, NT5E, NEURL1B, CA12, XKR5, MROH6, TSSK6, CSMD2, PITPNM2, C19orf33, RFX2, RIPOR3, ENG, TNFRSF10B, ISYNA1, ANGPTL1, CFAP43, GLDN, MAPK4, SEMA3D, GPR142, VIT, SLC5A8, ENAH, PPP1R1B, CECR2, PLD3, LRG1, RIMBP2, PLEKHD1, VEPH1, MATN2, PKHD1L1, SEMA5B, DOCK9, NPW, NOS3, NEXMIF, SIPA1L2, SOX18, ABHD1, KCNH8, DAB2IP, GRIN2C, ITGA2, NUP62CL, PLAC9, MALL, ITPKA, COL13A1, HSD17B3, FGF1, DCX, C2orf81, NETO2, KCNN4, DRAXIN, CXorf58, GSTM5, PLA2G7, GOLM1, COL4A6, CYTH3, ALDH1A3, CST2, RYR1, PHLPP2, TNFSF15, PLCL1, EPOR, KLK15, USB1, CCND2, NOL4, PAOX, PLXNA3, TNS3, PAPLN, MTTP, SEC14L5, CWH43, ATOH8, DTX4, FGF11, NSG1, COLEC10, GRB7, PRKAA2, TECTA, SSBP2, PLSCR4, MYO6, MPZL3, ECE1, AMDHD1, SLC6A1, KLF15, TREM1, CFAP52, PLEKHG2, FAM180B, BICD1, ST20-MTHFS, NKX2-3, NRK, CD164L2, OTC, SOD3, CCDC152, IRAK2, ARHGAP24, ENPP3, TTC39B, CA11, BICDL2, NOS1, GLRB, STING1, ATOH7, MEGF9, MYLK4, CRY1, PCDH11X, LRRTM1, RHOC, BCL2, PGA5, SLC6A14, KLC3, ECT2L, KCNJ3, UBE2QL1, MYCN, PRMT8, AUTS2, EPHA4, OAZ3, CLDN1, BCL2L11, STX2, FAM178B, LINGO2, MN1, ICAM4, WNK4, HES4, PLP2, NPAS3, SCN1B, DUSP15, SYNC, SLC16A9, NEGR1, OBP2B, DNAH7, HK2, TNNI3, LYPD6, BHLHE22, UGT2B11, HSD3B7, ARHGEF28, AGRN, CAPN6, NEBL, ST3GAL5, RAPGEF5, ROPN1B, FSTL4, STARD13, ADGRG3, RAB29, PDE1C, CDT1, EVPL, FNDC4, ZCCHC12, TREH, PLA2G10, M1AP, ARL6IP4, VSTM2L, AMD1, GIPR, MLF1, SETBP1, GAP43, TMEM132D, SYN1, B4GALNT2, WNT11, EFHD1, CRIPTO, PFKFB1, ZDHHC11B, GABBR2, ROR2, CDC14B, CCSER1, CNTN1, ZNF710, NXN, ABCA9, SHANK2, RNFT2, AOX1, PCDHGC4, LIPH, BMP5, PCDHGC5, KERA, MRAP2, KCNJ8, NTN5, PPFIA2, PTPN20, PRKX, PFKFB2, LONRF3, HECW1, SAMD10, SLC35F4, PLAGL1, VSTM4, SMPDL3B, CYS1, EXOC3L2
Column: 12943_2022_1665_MOESM2_ESM.xlsx-All-Gene_Name

Paper: PMC9549631 (part 2 of 4)
